Paper: PMC8247545
Gene lists read by software from the paper's tables and supplementary files (Rummagene). Names were converted to human gene symbols, whatever the organism studied; row order is not kept.

Column: cir-144-34-s003.xlsx-Target_genes_in_proximity-name
Genes (727): ADNP, SCHIP1, MS4A7, MICAL1, IL10RB, TBCEL, FAT1, YME1L1, POM121C, LRRC8D, SF1, OFD1, GNG2, NKTR, POLR2K, PSMB3, SMAP2, KLRC3, AHNAK2, MGST2, TBCE, BBS10, PYURF, CCL20, RGPD5, JMJD6, HAL, H3-3B, RALB, RTN4, EPB41L4B, CELF1, ENTPD8, CAPN3, HS6ST2, GRAMD4, FAR2, METAP2, FIP1L1, EEIG2, CPNE8, WNK3, KIAA1217, HTRA3, TWF1, ZNF511, PDE4D, SUPT16H, UBC, LTV1, CD2BP2, RARS2, RB1, ARPC4, IMMT, MYLK, PCDHGA10, ISG20, TFAP4, SLU7, TAL1, NUP50, CSNK1G1, PCED1B, CHCHD5, SVBP, MASTL, APELA, RBAK, LIAS, VCL, PHTF1, ITPKC, SLC7A7, CHD3, POLE3, ISG15, CUTC, ENTHD1, CDH17, UBOX5, DMP1, ERCC1, CHN2, PRKG1, SSX2B, MED23, APOLD1, IL2RG, RORC, TXK, ZNF605, RAD51AP1, MYOCD, UBA5, ESR1, COX15, MYOZ2, ARHGAP9, RPAP2, SRRM2, STAMBP, ENKD1, TTLL5, FBH1, EGLN2, EVA1A, ANKRD42, PMVK, SORBS2, BLOC1S6, FEV, SYCE3, RGPD6, RSPH9, DAZAP2, ZMYND8, SIPA1L1, TMEM205, MMP10, ARHGEF10L, SLC17A2, PSMA5, HEATR5B, RPS18, ITIH4, SLC27A6, RPL26L1, INIP, ZNF143, ZBTB11, NXT1, CLCF1, TMEM182, DGKD, WBP1L, ATP2C1, SLC7A11, TMOD4, VPS52, MED14, NUDT3, SSX2, LRRC18, PCDHGA6, DNAH5, SEC24C, CIDEB, ADAM28, KLRK1, GAS2, FBXL17, PIGV, ADAP2, SLC71A1, WDR83OS, HCCS, IL33, HOXA10, EGR4, SH3TC1, CDH19, ARL15, PKIG, EIF4A1, MITF, CYB561D2, NEBL, ZNF432, RHOJ, NPIPB6, CHRNA5, LST1, TRAK1, PDCD6IP, RETREG1, RUFY1, KIF6, OOSP2, VPS33A, ARHGEF1, MAD2L1, RPL7L1, DMAP1, LAMA5, AGO3, SAMD4A, CEP20, STK11IP, PLXNC1, IGLL5, RCAN1, CDNF, ALDH1A2, NAALADL1, CA10, KLF12, CAGE1, RTKN, ORC5, PDE3A, SH3BP4, ZNF177, STBD1, VPS45, WRAP73, CFHR1, AHR, SH3KBP1, FGD4, PCDHA5, ANTXR2, ZNF35, GM2A, PTK2B, PTEN, ZNF653, WWTR1, PNPO, SLC25A25, WFDC10B, LIPA, SHB, FOXB1, CCL2, DNAJB6, NEDD9, SH2B3, ZNF426, IL16, PPAN, CSNK1G3, DTD1, KDM6B, SERPINA3, KLRF2, CCDC14, CHERP, WDFY2, RIN2, FAM163A, HSPA1L, H3C6, LYVE1, SYNE2, SNF8, ZNF655, RAB13, BMPR1A, ADGRE1, MTMR2, ZNF70, MRPL35, ELF2, CDCA5, TLR6, LTB, NANS, COMMD2, SAPCD1, JAM2, SMIM14, SOX30, SEC22C, RAB17, PLRG1, ZNF207, ZFP64, SNX25, HNRNPH3, MID1, SIPA1L3, DLX1, SIL1, FZR1, RAPGEF6, FAS, TPRG1L, ACD, RBMS3, LEPROT, MINDY2, CAST, TNPO3, VTI1B, PRORP, CC2D1A, ZNF41, GIMAP5, CSN3, SNCA, PEX19, ZNF397, MRC1, CRTC1, FAM135A, IGF1, LDLRAD2, ARL4A, LSMEM1, SOCS5, BMS1, FAM89B, AP1AR, ZGPAT, ZNF266, RHEBL1, DNAJB4, PIH1D1, COA6, GNG3, INSIG2, KRT79, HOXC9, HOXC4, CRB1, ERCC5, DHX33, MICAL2, TBX15, TUNAR, FASTKD5, NUDT4, LAG3, DDX43, LMO7, RGS3, RUVBL1, RBM45, ENPP6, MAP1B, UPF2, MSANTD3, ANKRD40, CCDC61, TRIM46, ARHGEF10, FAM177A1, RAB3IL1, NUP214, CFAP97, PPP1R17, KIRREL2, NEK7, LAX1, ZKSCAN3, ARMCX6, WDR82, MMP19, TRIM38, CNDP2, LBHD1, KRT23, TRIM9, KCNJ1, LCK, PI4K2A, STRADA, PIWIL4, MPP4, PDZRN3, ROBO4, OTUD7B, NR1H2, ADSS2, CDK11B, SRP19, ATP6V1H, BACH1, IFT80, MAK16, RPS15A, BRINP2, QTRT2, MCTP1, COX6A1, ARL2, ST18, CYP4V2, SHISA2, BCL2A1, PCP4L1, INTS4, ZNF623, WDR27, GPS2, CAP2, CBX5, MON1B, ARL5A, RNF185, TFG, MYL6B, RIOK1, GTF2A1, FSCN3, RPL10, TTPAL, DAB2, RAB3C, KANSL2, NEDD4, EXOC6, ZNF24, WDR83, ENPP3, MTIF2, CNTNAP4, MRPL30, CTNNBL1, ZKSCAN5, TEX35, NXT2, DCLK1, ZFP28, MTAP, CFP, CFH, ELAC1, ZNF641, PPRC1, ZNF680, RBBP6, LEPR, FSIP1, RPF1, NPRL2, G2E3, EXOSC3, SURF6, KIF2A, POGZ, SDR42E1, E2F4, DYNC1I2, FYN, USP20, LIMK2, DPP10, SETD7, SPAG1, APOL3, USP36, BTAF1, ARMCX4, NUP107, NUDT15, PGK1, TJP2, TRMT10A, PDLIM2, AP2S1, C1GALT1, METTL23, TTC4, TPCN1, SRXN1, ZDHHC6, CCDC30, TLR4, STX16, IL23A, MMP3, ABCG2, TMEM80, ZNF726, LPO, RNF121, TUSC3, ZNF740, BIVM, ULK4, HSD11B2, STIM2, MRPL53, SHD, SPIC, GSG1, TSNAX, BBS9, ZNF608, UBE2W, PHKG1, RNF8, ABCA3, GTPBP3, BBC3, IQCH, SRPK1, PAM, PLA2G5, TUBA8, UBE2V2, DPYS, PARK7, SNRPD2, VPS8, STK38L, ALG10, CFDP1, CANT1, BABAM2, SLC11A1, EML2, CDK11A, PIGX, ALDOA, POM121, FDX1, HIRA, ZNF721, RAB9A, KLRG1, DMWD, VPS36, ANKS4B, SIGLEC12, F2RL2, TAF1A, FAM81A, ANG, SLC35A5, BIRC3, GPATCH11, MAPK13, BCL6, ATP8B4, DPM3, CREG2, SLC35E3, BTBD8, SCAND3, PRR11, HACL2, DICER1, ATXN7, CLN5, RAD50, NTM, COASY, ZNF195, IFNAR2, COMMD6, CCL5, ZNF135, ZNF436, ADPRS, ASPSCR1, CSNK2B, GCNT2, CEP120, PTER, GIT2, ZNF232, TPK1, SMIM20, EGLN1, MBNL1, TRO, ODAD4, PCP4, DOC2B, HDHD2, CHAC2, ZNF747, EEF1AKMT2, GUCY1A1, USP30, FUZ, GFOD2, DDX39B, MAP3K7, PRPF18, NDUFB9, CNTN1, PLEKHM3, TPO, RPL21, HSPA14, SECISBP2, CLEC4M, PCBP2, ZNF23, SPATA13, PXMP2, VTI1A, ALG10B, TTC7A, VIRMA, KRT8, ITGB8, TRIM5, SETX, MRPL13, RASGRP4, SLC35A3, FAT2, RIOK3, MYO5B, GALR2, ERI1, NEDD1, GNG5, TPD52L3, CCNY, IRF2, SETDB1, JMJD7, PSMD6, MAP7, SLCO1C1, NDUFB7, FOXP1, KRT73, SLFN14, LIPH, CEP112, PAK1IP1, TFB2M, EXOC4, PAK3, SCARF1, NIT1, TXLNB, NOL7, TPD52, SNTB2, RPS20, COL10A1, TMEM256, ANKHD1, GOPC, TCF4, PPP2R3C, ZCWPW2, CTSW, CSTA, COL6A3, RABIF, LRRC17, BCAR3, PPP3R1, CLDND1, NUP155, SETD1A, MKRN3, PPIE, BRIX1, ATP6V1A, CALHM4, PLS1, DYRK1A, NAA35, SGMS1, CUTA, RASGRP3, SFSWAP, SSX3, GPR160, UHMK1, UBLCP1, R3HDM2, KANK4, POLQ, TRIM21, STARD13, MDN1, COQ2, MDFIC, ITGA7, PPIL1, IPO11, HOXB9, POLR3A, SELENOW, MTHFS, RBMS1, CPT2, ANTXR1, RNF115, KLRC1, AKT1S1, RMI1, BMI1, STPG2, METTL17, TTC9, STK24, ELOVL6, MTBP, RB1CC1, WSB2, SUPT6H, CDC42SE1, DMBT1, TULP4, ELAC2, BEST3, BLOC1S1, HINT2, ZFP91, UTP18, RASA2, KIAA0408, ROMO1, DLGAP1, CCDC152, TIMM13, SFTA2, TTC9C, PACSIN2, ZFYVE9, JCHAIN, DENND2D, THAP5, FBXO25, KNL1, LY96, TBX5, COG3, IL13, CLCA1, ZNF776, FUNDC2, AQR, VKORC1, IGF1R
